Paper: PMC12648403
Gene lists read by software from the paper's tables and supplementary files (Rummagene). Names were converted to human gene symbols, whatever the organism studied; row order is not kept.

Column: supplementary_material_bbaf604.pdf-32-TF
Genes (29): ATF3, BATF, BCL11A, CEBPB, CREB1, CTCF, EGR1, ELF1, ETS1, FOSL2, FOXA2, FOXM1, GATA3, JUND, MAX, MEF2A, NR2F2, PBX3, POU2F2, SP1, SRF, STAT5A, TAF1, TCF12, TEAD4, USF1, YY1, ZBTB33, ZEB1

Column: supplementary_material_bbaf604.pdf-33-TF
Genes (41): ARID3A, BACH1, BATF, BCL11A, BHLHE40, CBFB, CEBPB, CREB1, CTCF, CUX1, E2F1, E2F4, E2F6, EBF1, ELK1, ELK4, ETS1, ETV6, JUN, JUNB, JUND, KLF16, MAFF, MAX, MAZ, MEF2A, MXI1, MYC, NEUROD1, NFYA, NFYB, NR2C1, PBX3, REST, RFX5, TBP, TCF7, USF1, YY1, ZBTB33, ZEB1
